Paper: PMC12898205
Gene lists read by software from the paper's tables and supplementary files (Rummagene). Names were converted to human gene symbols, whatever the organism studied; row order is not kept.

Column: ijms-27-01256.nxml-Table_3-DCM_Fraction
Genes (8): F3, F8, F7, F9, ATP5PF, F5, F10, F2
